Paper: PMC11277322
Source: Rummagene, which extracts columns of genes from supplementary tables. Genes are given as human symbols even where the study used another organism, and not in the table's order.

Column: ijms-25-07641.nxml-Table_4-Gene_ID_1
Genes (17): ABI2 CIITA ERICH3 HTR2A MUC2 PMM2 POT1 PROX1 PRUNE2 RBL2 RPGR SMAD2 SNX8 SOX9 SRCIN1 SS18 TAB2

Column: ijms-25-07641.nxml-Table_5-Target_Gene
Genes (16): ABI2 CIITA ERICH3 HTR2A MUC2 PMM2 POT1 PROX1 RBL2 RPGR SMAD2 SNX8 SOX9 SRCIN1 SS18 TAB2

Column: ijms-25-07641.nxml-Table_6-Protein
Genes (15): ABI2 CIITA GAS6 HTR2A PMM2 POT1 PROX1 RBL2 RPGR SMAD2 SNX8 SOX9 SRCIN1 SS18 TAB2

Column: ijms-25-07641.nxml-Table_7-Gene_ID_This_Study
Genes (9): CIITA GAS6 HTR2A MUC2 POT1 RBL2 SMAD2 SRCIN1 SS18

Column: ijms-25-07641.nxml-Table_7-AD_Gene
Genes (8): ABCA7 APOE BIN1 CD2AP CD33 CLU CR1 PICALM
